Paper: PMC8778841
Source: Rummagene, which extracts columns of genes from supplementary tables. Genes are given as human symbols even where the study used another organism, and not in the table's order.

Column: sensors-22-00663.nxml--State
Caption: levels ranging from −25 to −35% were compared to one another as shown in **Table 5**  Test case CC1C2C3C4C5C6C7C8C9C10C11
Genes (8): C7, C12orf57, C5, C6, C2, C3, C9, C4A
